Gene lists read by software from the paper's tables and supplementary files (Rummagene). Names were converted to human gene symbols, whatever the organism studied; row order is not kept.

Genes (563): RCSD1 OR10AD1 P2RX5 ATP13A4 VSX2 BLK PNOC MROH2A P2RX2 MCF2 GP5 TBX1 TREML1 ITGAL RIC3 PPIAL4H TMOD4 OR56B2 FSD1 ADORA2A ANKRD44 SOCS1 CEBPE CEACAM21 PIK3IP1 CXCL13 SASH3 SLC18A1 SNX22 DSC1 SAXO2 IPCEF1 PIK3CD FAM236A ZPBP2 AANAT CBFA2T3 ACAP1 ZACN RSPH10B CLEC4M MYBPC2 H3-5 RBFOX3 VWC2 CRIP3 GABRG3 NTS ZNF671 SLC6A16 PPIAL4F CRHBP USP44 CCDC42 VPREB3 EFCAB12 ARHGAP25 LGSN LAT RIPOR2 HRK VRTN PCDH15 RASGRP2 BCKDHA PPIAL4G H2AB1 P2RY8 OR2H2 LIX1 AIRE CASQ1 HTR3A XAGE1B DPT NPPC SLAMF1 NELL2 APBA2 SPOCK2 LY9 CSAG2 CYP2C8 CHI3L2 MYO1G HSF5 THSD8 FBN3 ZCCHC18 CD8B2 COL4A3 AGAP2 REELD1 LAMC3 KRT72 KRT2 SHISAL2A ARHGAP9 OR10G2 GAL3ST3 CBY3 KRT73 CD22 CD247 LDLRAP1 HPCAL4 HLA-DOB CCDC194 SPIC ACER1 TSBP1 CD79A FCRL1 KCNH3 CYP4B1 SLC5A5 SPATC1 TREML2 OR7D2 FAM240C CLECL1 CHIA CORO1A CD52 VPREB1 ADAM28 MAD1L1 CD27 SLC22A12 ZNF154 AS3MT GZMM ZAP70 GNG7 NKX6-3 GMFG ARMH2 SP140L ODAPH SUSD4 PDE6B PNMA5 TNFRSF13C RHOH TRIM74 ARRDC5 CAPN14 HVCN1 C16orf96 ANXA2R SLC22A7 CHRNA3 ZNF157 BTLA PRODH2 OR4D1 CYP4F22 OR2L2 DAPP1 SLC15A2 IL2 PLCH2 ERMN PSMA8 DGKA CD1C FCRL4 LCN10 FGD2 CDRT15 FCER2 PCDH11Y SSTR3 TRAT1 BEND5 C12orf71 SP140 CLEC20A IKZF3 PTK2B KLKB1 GAPT IL7R RSPH10B2 AFF3 POU5F2 ITK EFCAB8 WNT7A VAMP1 UBAP1L KEL HEMGN NIBAN3 SLC5A10 HSH2D TSPAN32 STAP1 CCR6 LTA FCRLA TEX53 FOXN4 CHRNB4 TNFRSF13B OCM2 SLC27A6 GPR18 ZBTB32 CD160 C16orf54 ZMAT1 FOXD4L1 ORM2 RAC2 UPB1 CD72 TTC24 C1QL2 DEF6 CPA5 CD6 PATL2 SLC10A2 KCNB2 FGF23 EZHIP TMEM151B IQCN SYTL1 C10orf105 ASCL1 GLYATL1B CACNA1I ZDHHC19 OR52N1 IDO2 CXorf65 CERS3 GRAPL RCVRN SPATA31C2 NTN5 SPIB LIMD2 CD37 ERAP2 RASAL3 GCM1 RAB39B TAL2 NLRC3 CDK5R1 DAZL TESPA1 PRR33 FAM209B RGL4 DENND2D BIN2 CHRNA2 SLC35G3 ARHGEF1 KLRK1 LCK SIAH3 PSTPIP1 CFP CD8B WAS DPEP2 EPCIP TEX52 EDDM3A KHDRBS2 IL40 LORICRIN NUP210L MBOAT4 CLEC17A CLEC4G PTPRT CD19 KCTD8 POU2F2 TCAP FGD3 NR0B1 PADI4 FAM177B PARP15 DMRTC1 S1PR4 FBXO40 CD40LG ANGPTL6 OR56B1 MSH4 TBC1D10C IL9R FAM163B ABCB4 CSAG3 RLN3 ATP2A3 IL24 SPINK2 FTCD FOXD4L3 MS4A1 H1-3 TUNAR PRKCB UBASH3A ZNF439 PROX2 ASTL ANKLE1 CHRNB3 WDFY4 SLC30A8 NCF1 IL21R AMBN CARNS1 KCNG1 NCR3 IL11RA ASCL4 PPIAL4E CHRM2 ANKRD55 SLC25A45 BMP10 NCCRP1 PDE6C SELL IL21 PTPN6 BEX2 DNHD1 FXYD7 GH1 SFTPA1 PTPN7 LCN8 DNAI2 NOG GPR55 ARHGAP4 IKZF1 TBL1Y PDE7A VWA3A SIGLEC6 DPPA4 STAB2 JAK3 CES5A DIRAS1 ANKK1 EVL KLHL14 KCNA4 STAT4 EBI3 CXCR4 SLAMF6 IRF4 FLT3LG ZFR2 ZCCHC12 WNT1 PTCHD3 KCNAB3 CAMK4 HTR6 PAX5 SLC35G5 KASH5 ZNF831 RAB33A TMEM156 FCAMR OR13A1 DPEP3 CD3G CD69 CARMIL2 LEF1 TCF7 NT5DC4 CD79B FAM78A GRAP2 RAB37 RUFY4 PLCB2 FFAR1 DNAJC5G TXK ARMC12 SCML4 TMC8 LINGO3 SIRPG PPEF2 AGER ABCA7 CHODL CXCR5 GLP1R TCL1B INSL3 HHATL PKD1L2 VSIG1 CELA1 BANK1 NHLH1 FNDC7 GPSM3 CASR CD5L CACNA1F GABBR2 SIT1 CSF3 TAGAP NPHS1 CCR7 GPHA2 CNKSR2 CNR2 PGBDF OBSCN SMIM23 FCMR RFPL2 FAM236B TRIM34 GPR174 CCDC88B LRP1B RPS4Y2 FAM153A PPIAP40 CFAP97D2 BTNL2 IGL CD3D GPR152 H1-7 CD48 COL19A1 P2RY10 ZAN CTLA4 CUZD1 C11orf21 SPOCK3 RTP5 DNMT3L OR2A42 DENND1C OCM TMEM71 DMRTC1B OR52N4 GPM6A CA6 CHKB ATP4A PARVG VWA5B1 MAS1 GDF7 IL4R WNT10B AMY1C HS6ST3 CD7 UTS2B STAR TTC16 CCR9 TMIGD2 SNCB CD3E MYH3 MARCO ITGB7 ARMH1 PMCH GIMAP5 CEP295NL C12orf42 IFNL4 BEND4 ACKR5 CACNG3 ICAM3 TRIM73 AADACL4 CLEC2D GALNTL6 CARD11 FCRL5 PTPRQ TCL1A SHISA8 CYTIP PTH2R PTTG2 ETV3L ANTXRL SEC31B SLFN14 TRAF3IP3 BTK UBQLNL ISG20 PROKR1 FCRL2 TF STIMATE-MUSTN1 FAM167A IGFLR1 TMEM272 NLRP1 AMY1B PKHD1L1 DCT BACH2 ADD2 FMNL1 CLNK IL16 SDR42E2 GPR15 TTC21A PNMA3 PPIAL4A DNAJB13 LYL1 CTC1 LTB FAM209A HORMAD2 PABPN1L FCRL3 TLR10 MAP4K1 CCDC154 DTX1 SPDYE4 PGGHG KLK2 ENAM TDRD15 ZC3H12D BNC1 NETO1
Column: 41467_2025_63200_MOESM8_ESM.xlsx-Annotation-Unnamed_6

Genes (605): LRRC9 ALPI PPP1R14C PAEP GNG4 KRT81 PRR36 DSC2 DNTTIP1 GOLGA8F SLC39A11 RAB15 TXN GOLGA8G PLEKHN1 NAPRT FSIP2 CYP2F1 HEPHL1 CLCN2 PKP2 GABRP SPACA4 C4BPB DEPDC7 GSDMC PIRT CYP3A7 PLA2G4E NRCAM RAP1GAP SULT1C3 CCR3 SLC7A9 P4HA1 ZNF185 KRT86 UPK2 ARHGEF35 RIMKLA OXTR RBFOX1 SSX2IP NAT16 SOX11 ERO1A PAH CRYM DLG3 KIF5A C1orf105 LAMP5 NMU ADGB ENC1 SLC52A2 GLYATL1 TMEM97 PARD6B NEK3 PRSS2 SLC28A3 SERAC1 B4GALNT3 EPHA10 HTRA4 FXYD4 BATF2 HAPLN1 SALL4 NKD2 MTCL1 SDR16C5 OCLN DMRTA2 PAK4 IQCE AMN CPNE7 NWD1 PRELID3B FAM3B CLCN5 CXCL11 NUDT15 GALNT3 KLK12 CYP26A1 AP1S1 NUP62CL CTAGE9 CST6 SBSN NLN LY6G6C PROX1 MROH6 SPINT2 PFKFB4 SLC30A10 PSAT1 CTAGE6 BIRC7 UCN3 RHBDL1 MCMDC2 NR0B2 EXPH5 MMP11 GPRC5D KCNH6 EFNA3 IBSP DOC2A CCNJL RSPH1 SLC3A1 SYNGR4 SAMD12 DEUP1 AKR1C4 ALDH3B2 SMPDL3B LACTB2 SEC14L4 SP8 BCAS1 TINCR STK31 KRT83 ACTL8 ADAMTS14 ACP3 TTC6 IQGAP3 TMEM176A MGAT4B AMACR CDK5R2 GPR143 CTSE MAP7 BZW2 NAGS MCIDAS ARL14 CFAP144 ALDH18A1 DSG1 SLC38A5 GPR35 ENTREP2 KRTAP4-1 CRYBA2 KRTAP5-1 ARHGAP40 NBPF6 DMKN A2ML1 DRC11 SLC39A2 CAMSAP3 STYK1 HES6 ADORA2B MUC3A ZC2HC1C F2 GLB1L2 DSP CENPW RHOV MROH7 IRF6 CEL DHRS2 FHIP1A GPR160 KIAA1549L MSMO1 FAM222A QPCT SERPINA10 SORD PTPRO CYP4F11 MFSD2A PLA2G4D CCDC198 ST18 TMEM151A STPG4 EDN3 CDH1 F2RL1 MOGAT2 C5orf46 KRT6C AUTS2 OR2AG2 PLA2G10 IL37 SULT1E1 SHISA2 MRPL13 GGCT PTK6 CNDP1 MYBPC1 LRATD2 MOSPD1 COL9A3 MYH15 ASIC2 FUT2 PCSK4 CYP2J2 CREG2 WNT4 KPNA7 WNT7B MUC4 ST14 SRC RXFP4 CXCL1 SH2D5 ACY1 BMAL2 TMEM238 DSC3 ABHD11 HPCA AQP12B STX1A GMDS SLCO1B1 CASP5 LRIT2 PROM2 CLDN14 ANKRD22 SEC14L2 HHLA2 FA2H GBX2 RAB11FIP1 GAST RASEF CLEC19A OBP2B ALPP GRHL3 CA2 SYT8 DNAAF3 ARX BEND3 SP5 CACNG1 DDR1 WWC1 EGLN3 DPP10 MNMIP1 KRTCAP3 CERS6 CBX2 ELMO3 CFAP92 SPINT1 ANXA10 USP43 PAQR4 EFNA4 FGFR4 SHTN1 TBC1D2 IGSF23 BHLHE40 LGALS7 NOS2 CNKSR1 LRRC8E KRT13 CA13 CLDN9 SDC1 OIT3 GLOD5 CHAC1 LLGL2 LAD1 UGT2B7 WFDC13 MYO5B TAS2R38 PRR5L MUCL3 ASPHD1 BACE2 GRK1 SLC16A1 LRRC36 KLK4 DEGS2 PCP4 IGF2BP1 SP6 FAM135A CTXND1 POU5F1B GRIN2B SLC6A7 SULT4A1 GRPR MXD1 PYCR1 FOXE3 RNF39 SLC9A3 EIF6 NTMT2 LYZ TIGD4 ACSL5 IL17RB HPGD MEX3A ZP3 FGF20 CRYBB3 NCR3LG1 SERPIND1 CGB5 CDH16 NBPF4 CBY2 FHAD1 SLC26A6 PAX8 DRGX TRIM40 UGT1A6 PCDHGA1 SPDYC HMGB3 LHFPL7 LYPD8 NMUR2 PRXL2B LY6G6F SCGB3A2 TMEM200A CLIC3 MCU MAP7D2 VDAC1 MACC1 CEACAM18 TAF7L CCDC33 CCL15 VGLL1 SERPINA1 PLA2G2F FHDC1 TNNI3 AMELX RDH12 KCNQ1 TBX10 VDR GSTO2 CRYBG2 OBP2A SH2D6 TMEM52B TESC OR2A7 CYP3A5 SPMIP1 MST1R PRDM13 CDHR2 RAB27B TGIF1 HOXB9 GALNT4 PUS7 ARHGEF5 ALPG DNAJC15 LONRF3 MICALL2 SERINC2 DNMT3B CCDC175 RBP2 PDIA4 HOMER1 GALE CELF5 MAP3K21 RPP25 TRIB3 ZNF57 TBX20 LRRIQ4 ULBP3 TMEM141 MB21D2 C3orf85 DQX1 EPHA8 TLDC2 BCL2L15 TNFSF15 NEURL3 TFRC LIPG SLC10A5 PRSS16 IGFL2 PGBD5 CHRNA5 F11R TTC39A KIF26B EGR4 NEFL LIF NDFIP2 IER3 CCNO SERPINA4 PRDM12 TGFA SLC39A4 STAP2 CDHR1 CST4 TPRN TMEM82 ULBP1 CCN4 SLC7A5 ALDOA TPMT NR6A1 SLC16A3 GNGT1 MIPEP KLC3 GAD1 RAB5IF AHCY GPA33 IL11 TUBB3 SRMS KRTAP5-5 AOC1 SLC67A1 ENKUR CYP2C18 PDSS1 GFUS SOWAHA AKR7A3 HEPACAM2 SMAGP MANEAL NOXA1 MMP7 RIN1 PAK6 CGB8 SLC7A1 HKDC1 F12 ECT2 SLC35D3 RHPN2 NFE2L3 KRT40 ERLN CXCL17 RETNLB CDH10 GABRA3 NSUN7 MUC20 CSTL1 SQLE PNPLA1 DKK1 SPRR1B MTHFD1L DNMBP ASL EEF1AKMT4 ADAMTSL5 PRAP1 PIMREG TUBAL3 CCDC9B TOM1L1 PKLR SMPX TJP3 STARD10 UGT1A1 FBXL6 LNX2 LY6G6D LSR ESM1 ZIC5 SLC6A4 WFDC10B PRKCG FABP6 GNPNAT1 RAD51AP2 FMN1 IL36G TP53AIP1 TBC1D30 NEK5 STOML3 CYP2C19 SNORC SEMA4G ONECUT3 SLC9A2 SLC35A2 DRAXIN MAGEB17 C5orf52 PGC TTBK1 PRR5-ARHGAP8 GRM8 KIAA2012 RHBDL2 LMO7 NEUROG2 PRRT1B SCAND3 BLACAT1 RBM47 MMP10 CANT1 CHDH EDN2 CHRM1 CTAGE15 GPSM2 SLC2A1 AQP12A POU2AF2 EPS8L1 ANLN TMEM72 SPRR1A ESPN ADAP1 MS4A8 SLC9C1 KCNK9 HAS3 REG4 SACK1D CRB3 IGFBP1 DLEU7 FOXN1 ABCC2 GAL3ST2 MMP1 COL2A1 GJB3 ABHD17C KCNK5 GALNT12 EPHB2 CD164L2 CASK FOXH1 CAPN13 GLRA2 FOXJ1 EPPK1 ST6GALNAC5 POU2F3 CLDN6 CSTB VSTM2L FGF14 MKRN2OS TCN1 PLP2 STX3 RAPGEFL1
Column: 41467_2025_63200_MOESM10_ESM.xlsx-Annotation-Supplementary_Data_8_Gene_list_specifically_upregulated_in_metastatic_LNs_and_their_enrichment_analysis; 41467_2025_63200_MOESM10_ESM.xlsx-Annotation-Unnamed_6

Genes (200): IER5 MT-CYB AIP RHOB FRZB DIP2A NPM1 HLA-DPA1 PBXIP1 YWHAB DLC1 IL6ST CPED1 MEF2A PPP2R5E EPN2 TMSB10 SYAP1 ATF3 HSP90AA1 TMEM123 CD63 PPP3CB TXNIP RRAD KLF3 UBE2D3 RRAGA APBB2 STMN1 ANGPT1 RPL37A MYH11 RERGL JAG1 NRIP2 NRGN MYL6 ASTN2 TPSB2 RANBP1 MYL9 GLIPR1 SH3BGRL3 PDGFRB CALM2 JUN SARAF NR4A2 ANXA1 ARHGAP29 CACNA2D1 TUT7 ADGRF5 NOP53 RPS24 GSPT1 CLU CCDC80 ZBTB1 SKP1 AHCYL1 TSPYL2 PSMA7 RPS4Y1 AKR1A1 FOXO1 ADAM28 HMGB2 CALR UBB CREM ITM2A MOB1A NDUFA1 ENO1 SUMO1 FAM177A1 RASD1 HSPA1B ISG20L2 LHFPL6 HSPA1A RGS5 FDCSP SLC27A4 EGR1 ZFP36L2 SKAP2 RCAN2 HIGD2A CCR7 RPS20 NAP1L4 ATP6V0E1 PLIN2 MT-CO3 CDK9 PAWR ADGRA2 EFHD1 TNFSF12 PNISR HIP1 CPE CCND2 MT-ND1 NR2F2 GLRX5 CLMN COL1A1 KRR1 CDKN1C POLB HSPA5 RAB5IF ZFP36 RTL8A CXCR4 ARHGEF17 MEF2D PRPF40A PKN2 NFASC TINAGL1 CRTAP EPS8 MYL12A PTK2 SERPINB6 HSPD1 SLC35F1 GJC1 CDC42 HLA-DQA2 NRP1 CHD2 RPL41 SELENBP1 ARHGEF25 GPN1 S100A13 GJA4 RASL11A CPM CXCL14 ZBTB20 FOSB RGS1 SOD2 PRKG1 HTRA1 PPIB CALM1 ZBTB16 CRIM1 HLA-DQB1 EMP3 NOTCH3 ARHGAP10 ROMO1 CAVIN1 GPR183 EBF1 MS4A1 IL2RG ETV6 MT-ND6 NFIA CIRBP MT-ND3 HNRNPU COX4I2 YPEL5 SCPEP1 RERG CD2 PGF FLOT1 TBX2 FXYD6 NPDC1 DDX3Y LPP TMEM245 MT-ATP8 SRGN DKK3 TUBA1C HSPB1 CTBP2 ISG20 FILIP1 CAPZA1 HLA-DRB1 FKBP11 POLR2L GNG7 CR2 IL7R
Column: 41467_2025_63200_MOESM15_ESM.xlsx-Sheet1-Supplementary_Data_13_DEGs_between_ICI_and_ICI-_in_fibroblast_subtypes

Paper: PMC12373725 (part 2 of 2)
